Source: Rummagene, which extracts columns of genes from supplementary tables. Genes are given as human symbols even where the study used another organism, and not in the table's order.

Genes (241): ZNF660, AP3B2, TXNL1, FXYD6, HOXD9, RPS7, CXCL8, ANO4, PTGFRN, SLC36A1, WDR76, USP6NL, KDM3B, ETNK1, LMBR1L, FKBP8, GLUL, CLU, SNRPD3, PLEKHA1, NDUFB5, CNBP, SAMD12, G6PD, FOXL2NB, ARGFX, PGAM4, PDE12, VPS35, SERTAD4, HES2, SPTSSA, TBC1D22A, CNTNAP2, VPS28, RPS6KA3, SRXN1, ACOT2, PER2, TRIM59, DPY19L3, DNAH8, HSPA6, PGM2L1, SF1, ZSCAN16, CACNG8, FAM9C, DAZAP2, TUBB2A, HSD11B1L, AKT1, EFNA5, IGDCC3, FIGN, UBE2D1, NREP, MEN1, RBM8A, MAML3, CSTF1, RAB5B, ZNF281, CD93, COL18A1, MAF, SUZ12, HAUS3, KCNJ6, LGSN, RNMT, CHTF8, RAD51, ALDOC, UCHL5, AMBRA1, SRRM1, ANG, NUFIP2, TANGO2, LTBR, STC2, HIPK3, ARSB, DDX17, ESYT1, HMGB1, PHACTR4, CAB39, NSUN4, NKAIN1, PROSER2, TNKS2, WDR33, LBX1, RARS2, ASPNAT, DR1, STEEP1, TOR1B, ESYT2, SYDE2, ELK4, DCAF12L2, DUSP10, FOXO1, TTF2, IGFBP4, CEMIP2, LDHD, EREG, GTF3C4, PUM1, CCR6, RNF20, FICD, ACACA, MYO18A, RABEPK, PMEPA1, N4BP1, FBXL7, ZNF652, WTAP, PRR13, P4HB, TMPO, SETD7, REST, SEC31A, WEE1, IL5, YY1, ACVR1B, CYP20A1, PAN2, SHISA9, ASGR1, TRIM10, EPC2, ZNF460, BMPR1A, HSF2, MICOS10, KLHL15, PTK6, NCOA3, H2AC13, QRFPR, PPARGC1B, SPA17, RCC2, KLF2, MAPK1, TYRO3, SNX1, ZNF609, ARL4C, ZC3H12D, AK2, TGFB2, HOXC8, DNAH9, RCAN1, MYRF, MAMLD1, VPS37B, LIN54, KDM8, RAP1B, CIITA, NT5C3A, FIBCD1, ATXN1, CAPRIN2, UBE2S, ALDOA, PDS5A, STYX, FRK, DDR2, CCNF, GLP2R, CEP152, LMNB2, MYO1D, GIGYF2, NAPG, ABLIM1, LSM14A, FEM1B, MSC, ZWINT, TMED2, MEF2D, RABL3, UBN2, MINPP1, PNPO, IPO9, TXNIP, ARIH1, CREBBP, UQCRB, KCNJ10, ADAMTS4, KIAA0319L, PLEKHG5, USP25, STK4, UBN1, AOPEP, RDH11, POM121C, BTLA, GLO1, MDM2, PTMA, PRKD2, TEF, BCL2L15, AFG1L, CLSPN, BCLAF3, MDM4, MRPS18B, NDST1, SECISBP2L, ARL8B, CELF4, TSC22D3, NUDT21, DCTPP1, GPR183, CELSR3, CACNA1B, BMP10, CCL16, CRAMP1, PIP4K2A, ORAI2
Column: pone.0236097.s003.csv--Unnamed_2
Caption: miRNA network containing 247 nodes and 248 edges was constructed (Fig 2, S2 and **S3**)  Edges information of miRNA-mRNA network.(CSV)  Click here for additional data file

Genes (242): DUSP10, PPARGC1B, HAUS3, SEC31A, PRR13, NUFIP2, BCL2L15, ADAMTS4, GTF3C4, CREBBP, MARCHF4, BMP10, FXYD6, CEP152, HIPK3, CLU, TUBB2A, MAPK1, SRXN1, REST, CEMIP2, RCC2, MAMLD1, HOXD9, PLEKHG5, ARL8B, ARL4C, LBX1, LTBR, RABL3, LIN54, SECISBP2L, FKBP8, UBE2S, LMBR1L, DR1, TSC22D3, TEF, CACNA1B, ELK4, RPS6KA3, UBE2D1, ZNF281, NUDT21, VPS28, HOXC8, CCL16, SHISA9, NDUFB5, MEF2D, FOXL2NB, HMGB1, ARIH1, WDR76, NT5C3A, TRIM59, MYO1D, LGSN, DDX17, SERTAD4, CELSR3, ALDOC, SF1, IGDCC3, DPY19L3, ACVR1B, LDHD, TBC1D22A, AKT1, RARS2, FAM9C, TTF2, FOXO1, IPO9, HSD11B1L, TXNIP, PUM1, UQCRB, ALDOA, TNKS2, ZWINT, EPC2, CACNG8, RNMT, CRAMP1, NDST1, RABEPK, MRPS18B, DNAH8, ARSB, KDM3B, PHACTR4, ACOT2, MEN1, DNAH9, N4BP1, BTLA, MAML3, UBN2, TXNL1, TYRO3, ARGFX, SLC36A1, SNRPD3, DDR2, ANG, SPTSSA, PAN2, PMEPA1, TOR1B, SRRM1, CCNF, TMPO, EFNA5, TRIM10, ANO4, RAP1B, GLO1, NCOA3, CXCL8, POM121C, RDH11, PTK6, ZNF609, STEEP1, KCNJ10, PIP4K2A, ACACA, RPS7, CHTF8, MYRF, GLUL, P4HB, ABLIM1, AK2, SPA17, CNTNAP2, UCHL5, ZC3H12D, PGM2L1, NSUN4, LMNB2, HES2, DCTPP1, MAF, SNX1, USP6NL, BMPR1A, PRKD2, GLP2R, STYX, PER2, PNPO, FEM1B, EREG, IL5, VPS37B, ZSCAN16, FRK, PTGFRN, ZNF660, UBN1, DAZAP2, HSF2, PLEKHA1, BCLAF3, AOPEP, VPS35, COL18A1, RNF20, MICOS10, SAMD12, CAPRIN2, FIGN, NKAIN1, ATXN1, AP3B2, TMED2, CELF4, MSC, SETD7, CSTF1, QRFPR, FBXL7, ASPNAT, KCNJ6, KDM8, AMBRA1, CLSPN, MDM2, KIAA0319L, WDR33, RAD51, CNBP, G6PD, FICD, RCAN1, AFG1L, ORAI2, HSPA6, STK4, NAPG, CCR6, KLF2, KLHL15, MINPP1, TANGO2, NREP, RAB5B, ASGR1, GPR183, ZNF652, PTMA, DCAF12L2, ETNK1, CAB39, USP25, TGFB2, PGAM4, PROSER2, H2AC13, ESYT2, SYDE2, GIGYF2, CD93, PDS5A, ESYT1, CIITA, STC2, CYP20A1, FIBCD1, YY1, MDM4, SUZ12, IGFBP4, WEE1, WTAP, RBM8A, LSM14A, PDE12, MYO18A, ZNF460
Column: pone.0236097.s002.docx-0-Label
Caption: miRNet, a miRNA network containing 247 nodes and 248 edges was constructed (Fig 2, **S2**)  Nodes information of miRNA-mRNA network.(DOCX)  Click here for additional data file

Paper: PMC7365454
